Source: Rummagene, which extracts columns of genes from supplementary tables. Genes are given as human symbols even where the study used another organism, and not in the table's order.

Genes (17): DMC1, BLM, SYCP1, NBN, SPO11, MSH4, HUS1, ATRX, PMS2, EXO1, MSH5, STX3, STX5, RAD51, CHEK1, MLH1, RAD52
Column: 239_2025_Article_10259.nxml-Table_1-Gene

Paper: PMC12354626
